Paper: PMC12578290
Source: Rummagene, which extracts columns of genes from supplementary tables. Genes are given as human symbols even where the study used another organism, and not in the table's order.

Column: pwaf053_suppl_supplementary_table_s2.xlsx-S4_Naive_marker_exp_log2fpkm_1-Gene
Genes (131): B4GALT1, ATG5, MPP7, MTFR1, PGM2, BARD1, CD320, GDPD3, CDA, FOLR3, KLF5, EFHD1, LAMA1, NEFH, TMC7, SNX6, NCOA4, SHPK, LCP1, SMPDL3A, BRDT, TRIM60, GINS3, ZBTB10, FAM151B, SLC7A7, TFCP2L1, CD53, NFKB2, IL6ST, HIC2, MX1, PRR13, ATAD3C, HUS1, BBS5, VPS37C, UGCG, OSBPL11, YPEL2, HPGD, SLC25A44, HORMAD1, ABCB8, IL6R, TAF13, PYGB, HOXB7, RAD51, DNMT3L, RHOU, ESRRA, SLC25A16, ANKRD55, TMBIM1, DRG2, EFR3B, CENPA, MGLL, UACA, SEPHS2, MYBL2, FILIP1, GPX2, DNAJC15, BTK, TSPAN13, ITGAM, EXPH5, HAVCR1, ATF6, FOXR1, ZNF468, ASRGL1, CBFA2T2, RAB15, S100A14, MYO5B, SLK, DYSF, ATG3, RIN2, CHI3L2, CTH, LRRC25, GGT5, AP1S1, ACADS, A4GALT, CTSB, GATA6, ATP11A, MAN1A2, GAS7, BTLA, ABR, UBASH3B, GTSF1, GTF3A, ZNF823, SLC6A19, FEZ2, SNX8, PACSIN2, SOAT1, ACOT11, ARRB1, LPIN1, REEP1, SUSD2, GRHL1, PYGL, CHST12, TBX3, LAMC1, PFKL, ZNF593, MS4A15, ADCK2, CDC25B, CFLAR, MFAP3L, CEPT1, FUCA1, BMI1, SYCP3, FBP1, PLXND1, LIM2, TAOK3, ZNF600
